Paper: PMC12070799
Source: Rummagene, which extracts columns of genes from supplementary tables. Genes are given as human symbols even where the study used another organism, and not in the table's order.

Column: loaf010_suppl_supplementary_tables.xlsx-Supplementary_Table_S2-Unnamed_2
Genes (45): DCN CSPG4 MSLN KRT7 MYF5 MYH2 CFTR MRC1 MYL2 UPK3B ASGR1 MS4A2 MYL7 COL1A1 CD163 CD8A VWF C1QA TAGLN ADIPOQ PDGFRA RGS5 LRRN4 PAX3 PTPRC PAX7 CPA3 HDC CD3E PDGFRB CD4 DPP4 PI16 CD68 CD36 LPL CYP3A4 MYH11 CD3D PECAM1 TTN COL3A1 ACTA2 C1QC PLIN1
